Paper: PMC5535830
Source: Rummagene, which extracts columns of genes from supplementary tables. Genes are given as human symbols even where the study used another organism, and not in the table's order.

Column: ijms-18-01337.nxml--Gene_Symbol
Caption: chain reaction (RT-qPCR). A partial list of the differentially expressed genes is shown in **Table 2**  Differentially expressed genes in response to NOMAC treatment in human endometrial cancer RL95-2 cells, according to cDNA microarray analysisFGF20Wnt7aSUFUGLI2BMP7TNFSF10OSMREGFR
Genes (7): GLI2, OSMR, FGF20, BMP7, EGFR, SUFU, TNFSF10
